Paper: PMC12886239
Source: Rummagene, which extracts columns of genes from supplementary tables. Genes are given as human symbols even where the study used another organism, and not in the table's order.

Column: 204_2025_4215_MOESM1_ESM.docx-1-Gene_symbol
Genes (12): CDX2, MUC2, CXCL8, GAPDH, LYZ, POU5F1, IL6, SOX17, ACTB, LGR5, VIL1, CHGA
